Paper: PMC7104363
Gene lists read by software from the paper's tables and supplementary files (Rummagene). Names were converted to human gene symbols, whatever the organism studied; row order is not kept.

Column: pnas.1921344117.sd02.xlsx-Secondary_screen_all-entrez_gene_name_SP; pnas.1921344117.sd03.xlsx-Secondary_screen_validation-entrez_gene_name_SP
Genes (315): AACS, ACACB, ACADSB, ACAP1, ACAT2, ACCS, ACHE, ACOT11, ACOT13, ACOX3, ACSBG1, ACSL6, ACSS1, ACSS2, AP1G2, AP1M2, AP1S3, AP2B1, AP3B1, AP3D1, AP4M1, ARAP3, ARFGAP3, ARHGAP22, ARHGAP33, ARHGAP4, ARHGAP42, ARHGEF1, ARHGEF15, ARHGEF16, ARHGEF3, ATG12, ATG4A, ATG4B, ATG5, ATG7, ATL1, ATP6V0C, ATP6V1E1, BET1, CAPN12, CASP4, CDC42, CDC42EP4, CDC50B, CERS5, CGREF1, CHM, COG1, COG3, COG5, COPA, COPB2, COPE, COPG1, COPZ1, CPA2, CTNS, CTSA, CTSB, CTSC, CTSD, CTSE, CTSF, CTSG, CTSO, CTSS, CTSV, CTSW, CUZD1, DIRAS1, DIRAS3, DPH2, DRG2, DUSP15, EMC2, ERC1, ERGIC3, ERLIN1, FAM162A, FARP1, G3BP1, GARNL3, GBF1, GIMAP6, GLDN, GLG1, GOLGA1, GOLGA5, GOLM1, GOPC, GOSR2, GTPBP4, GTPBP8, HACL1, HGS, HMGCLL1, HMGCS1, HMGCS2, IMPA2, KDELR1, KDELR3, LAPTM4B, LAPTM5, LGALS12, LGMN, LIPA, LRP1, LRP2, LRP4, LRP5, LRP6, LUC7L3, MANBA, MANBAL, MAP2K4, MAP2K5, MAP2K6, MAP3K10, MAP3K13, MAP3K15, MAP3K5, MAP3K9, MAP4K2, MAP4K4, MAPK10, MAPK12, MAPK13, MAPK15, MAPK6, MAPK8, MCOLN1, MESD, MKNK1, MKNK2, MMP7, MOGAT3, NAPA, NAPB, NEU1, NPC1, NPC2, NSF, OR4C6, P4HA1, PAFAH2, PEDS1, PICALM, PLEKHG4, PRDM14, PSMB10, PSMD10, PSMD2, PSMD4, PSMD9, PSMF1, PTPN5, RAB11B, RAB11FIP1, RAB15, RAB19, RAB1A, RAB22A, RAB23, RAB24, RAB26, RAB27A, RAB28, RAB29, RAB33B, RAB3C, RAB3GAP1, RAB3GAP2, RAB3IL1, RAB5A, RAB5B, RAB5C, RAB6A, RAB6B, RAB8A, RABEP1, RABGGTA, RABL2A, RAC1, RALB, RALGPS2, RANGAP1, RAP1GDS1, RAPGEF4, RER1, RGP1, RILP, RPH3A, RRAGA, RXYLT1, SCFD1, SEC11C, SEC13, SEC22A, SEC61A1, SEC61G, SEC63, SLC11A2, SLC12A4, SLC15A3, SLC17A6, SLC17A8, SLC26A11, SLC2A2, SLC2A4, SLC30A10, SLC30A2, SLC30A3, SLC30A4, SLC30A8, SLC39A13, SLC39A2, SLC39A4, SLC39A7, SLC3A2, SLC7A14, SLC9A6, SLC9A9, SNAP23, SNAP25, SNAP91, SNX1, SNX10, SNX13, SNX2, SNX22, SNX24, SNX3, SNX5, SNX6, SORCS1, SORCS2, SPG7, STAM, STX16, STX17, STX4, STX5, STXBP4, SYN1, SYNCRIP, SYNGR1, SYT14, SYT16, SYT2, SYT4, SYT6, TECRL, TFEB, THSD1, TM4SF18, TM4SF20, TM9SF2, TMC6, TMC8, TMCC2, TMCO6, TMED1, TMED3, TMED9, TMEM123, TMEM132A, TMEM14A, TMEM14B, TMEM165, TMEM176A, TMEM176B, TMEM185A, TMEM205, TMEM25, TMEM26, TMEM31, TMEM35A, TMEM42, TMEM43, TMEM47, TMEM50A, TMEM97, TMPRSS11E, TMPRSS13, TMPRSS2, TMPRSS4, TMPRSS6, TMPRSS9, TOP1, TPRA1, TRAK2, TRAPPC3, TRAPPC8, USP9X, VAMP8, VAPB, VAT1, VOPP1, VPS29, VPS33B, VPS35, VPS37D, VPS45, VPS4A, VPS4B, VTI1A, WAC, YKT6, ZFYVE1, ZFYVE21, ZFYVE28, ZFYVE9, ZKSCAN3, ZNF488
